Gene lists read by software from the paper's tables and supplementary files (Rummagene). Names were converted to human gene symbols, whatever the organism studied; row order is not kept.

Genes (8): ASH1L, HDAC2, NSD2, SMARCA1, SMARCC1, SMARCD3, TET2, UCHL5
Column: fcell-09-612518.nxml--MYCN_ChIP-seq_hits_overlapped_with_the_dbEM_database_of_epigenetic_modifiers
Caption: consistently recognised as inferred upstream regulators of MYCN’s target genes in all ChIP-seq datasets (**Table 2**)  Inferred Transcriptional Regulators (ITRs) for MYCN ChIP-seq samples belong to HDAC and SMARC families of epigenetic regulatorsHDAC familyHDAC1HDAC2HDAC4HDAC5HDAC6SMARCA1SMARCA4SMARCB1SMARCC1SMARCD3SMARCE1CREB1 (epigenetic related)

Genes (9): CDY1, HDAC4, HDAC9, KAT6B, PHF8, PRMT8, SETD4, TAF1, TET1
Column: fcell-09-612518.nxml--Unnamed_1

Genes (9): ING2, INO80, KMT5C, MTA3, PRMT6, SETD2, SETD7, SETMAR, SMYD3
Column: fcell-09-612518.nxml--Unnamed_2

Genes (9): CDYL, INO80C, INO80D, JMJD1C, KDM2A, KDM5B, KDM5D, KDM6A, NCOA1
Column: fcell-09-612518.nxml--Unnamed_3

Genes (6): ARID1B, EZH2, JARID2, MBD2, PRDM2, PRDM9
Column: fcell-09-612518.nxml--Unnamed_4

Genes (11): HDAC1, HDAC2, HDAC4, HDAC5, HDAC6, SMARCA1, SMARCA4, SMARCB1, SMARCC1, SMARCD3, SMARCE1
Column: fcell-09-612518.nxml--Inferred_Transcriptional_Regulator_ITR

Genes (10): CDYL, HAT1, HDAC2, HDAC9, KMT2C, MBD2, NCOA1, PRDM1, PRDM2, SMYD3
Column: Table_1.docx-0-Miremadi_et_al_ChIP-seq
Caption: proteins physically, directly or as a part of a complex, bound to MYCN protein (**Supplementary Table 1**)  Click here for additional data file

Genes (13): ANKRD28, BARD1, BAZ2B, CBX4, CBX8, CDK8, CHUK, DAPK1, EYA1, HDAC2, HDAC4, HDAC9, KDM2A
Column: Table_1.docx-0-EpiDBase_ChIP-seq
Caption: proteins physically, directly or as a part of a complex, bound to MYCN protein (**Supplementary Table 1**)  Click here for additional data file

Genes (14): KDM4C, KDM6A, L3MBTL3, L3MBTL4, LIMK2, MYSM1, NEK6, PPP1CC, PPP2R2B, PPP2R2C, PPP3CA, PPP5C, PPP6R3, PRDM1
Column: Table_1.docx-0-EpiDBase_ChIP-seq_1
Caption: proteins physically, directly or as a part of a complex, bound to MYCN protein (**Supplementary Table 1**)  Click here for additional data file

Genes (14): KMT5C, PRKAB2, PRKAG2, PRKCA, PRMT6, RPS6KA3, RPS6KA5, SETMAR, SMYD2, SMYD3, TAF1, UBE2H, UBR2, USP3
Column: Table_1.docx-0-EpiDBase_ChIP-seq_2
Caption: proteins physically, directly or as a part of a complex, bound to MYCN protein (**Supplementary Table 1**)  Click here for additional data file

Genes (13): ATRX, BAZ1B, BRD8, CARM1, CBX3, CBX5, CBX8, CHD4, CORO2A, DMAP1, DNMT3A, EP300, HCFC1
Column: Table_1.docx-0-EpiDBase_MYCN_MS-IP
Caption: proteins physically, directly or as a part of a complex, bound to MYCN protein (**Supplementary Table 1**)  Click here for additional data file

Genes (14): HDAC1, HDAC2, HDAC3, HDAC5, ING3, KAT5, KDM1A, MBD3, MORF4L1, MTA1, MTA2, NCOA3, PRMT5, RBBP4
Column: Table_1.docx-0-EpiDBase_MYCN_MS-IP_1
Caption: proteins physically, directly or as a part of a complex, bound to MYCN protein (**Supplementary Table 1**)  Click here for additional data file

Genes (6): RBBP7, RING1, SMARCA4, SMARCC2, SMARCE1, SND1
Column: Table_1.docx-0-EpiDBase_MYCN_MS-IP_2
Caption: proteins physically, directly or as a part of a complex, bound to MYCN protein (**Supplementary Table 1**)  Click here for additional data file

Paper: PMC8097097
